Paper: PMC4992420
Source: Rummagene, which extracts columns of genes from supplementary tables. Genes are given as human symbols even where the study used another organism, and not in the table's order.

Column: v1.xml-Table_1-Receptors
Genes (14): S1PR4 S1PR1 LPAR4 P2RY10 LPAR2 GPR55 LPAR3 GPR34 GPR174 S1PR3 LPAR5 S1PR2 LPAR1 S1PR5

Column: v1.xml-Table_1-Gene_Symbols_of_receptors
Genes (15): LPAR3 GPR174 P2RY10 GPR34 S1PR4 LPAR5 LPAR6 LPAR4 LPAR2 GPR55 LPAR1 S1PR1 S1PR5 S1PR2 S1PR3
